Paper: PMC8459616
Gene lists read by software from the paper's tables and supplementary files (Rummagene). Names were converted to human gene symbols, whatever the organism studied; row order is not kept.

Column: DataSheet_1.docx-0-Gene_Name
Caption: the −△Ct method. All trials were conducted in triplicate. The primers are presented in **Supplementary Table 1**  Click here for additional data file
Genes (6): AIM2, CASP4, GSDMB, IFI16, NLRP6, PYCARD
